Source: Rummagene, which extracts columns of genes from supplementary tables. Genes are given as human symbols even where the study used another organism, and not in the table's order.

Genes (8): ADH1A, ADH1B, ADH1C, ADH4, ADH5, ADH6, ADH7, ADHFE1
Column: 1471-2164-15-216.nxml--Class; 1471-2164-15-216.nxml--Protein
Caption: tropicalis, A. carolinensis and P. sinensis ADHs, which are provided in Tables 3 and **4**  ADH forms in A. carolinensis and P. sinensisGeneADH1ADH2ADH3ADH7

Paper: PMC4028059
